Source: Rummagene, which extracts columns of genes from supplementary tables. Genes are given as human symbols even where the study used another organism, and not in the table's order.

Genes (21): IL6ST, LIFR, MAF, AKAP12, HSPA1A, MRC1, CLEC4M, PLPP3, CD4, NPL, CD14, SEMA6A, STAB2, CTSD, DAB2, IL33, ECM1, ACP5, NTN4, SNX5, NR2F1
Column: Data_Sheet_1.docx-0-Genes_enriched_in_human_LSECs
Caption: for UV, F4/80, CD45. CD32b is expressed in all LSECs across the liver sinusoid (**Supplementary Figure 1A**)  Click here for additional data file

Genes (21): CCL23, INSR, HIPK2, F2R, NRP1, TIMP1, KDR, ACKR5, OIT3, ADM, LYVE1, CTSD, NID1, FCGR2B, RELN, PLTP, CD36, TIMP2, STAB1, CLEC4G, CLEC1B
Column: Data_Sheet_1.docx-0-Genes_enriched_in_human_LSECs_2
Caption: for UV, F4/80, CD45. CD32b is expressed in all LSECs across the liver sinusoid (**Supplementary Figure 1A**)  Click here for additional data file

Genes (21): FABP4, RBP7, TFPI2, CLEC14A, PHACTR2, PECAM1, VWA1, RGCC, ECSCR, SPARCL1, CLEC4M, SOX18, PLPP1, VWF, CD34, FABP5, CCL23, FKBP1A, HIBCH, PLVAP, CRHBP
Column: Data_Sheet_1.docx-0-Unnamed_4
Caption: for UV, F4/80, CD45. CD32b is expressed in all LSECs across the liver sinusoid (**Supplementary Figure 1A**)  Click here for additional data file

Paper: PMC8564042
